Paper: PMC7044165
Source: Rummagene, which extracts columns of genes from supplementary tables. Genes are given as human symbols even where the study used another organism, and not in the table's order.

Column: 41598_2020_60578_MOESM1_ESM.xlsx-BL_proteins_vs_BL_mRNA-Gene_names; 41598_2020_60578_MOESM1_ESM.xlsx-BL_proteins_vs_1h_mRNA-Gene_names; 41598_2020_60578_MOESM1_ESM.xlsx-BL_proteins_vs_4h_mRNA-Gene_names; 41598_2020_60578_MOESM2_ESM.xlsx-Protein-mRNA_group-Gene_names
Caption: identified 795 muscle proteins before and after 2 months of aerobic exercise training (Dataset **1**)  Dataset 1. Processed transcriptomic and proteomic data
Genes (728): A1BG, A2M, AAMDC, AARSD1, ACAA2, ACADM, ACADS, ACADVL, ACAT1, ACO1, ACO2, ACOT13, ACOT9, ACSL1, ACTA1, ACTN1, ACTN2, ACTN3, ACTN4, ACY1, ACYP2, ADPRHL1, ADPRS, ADSL, ADSS1, AFG3L2, AGL, AHCY, AHNAK, AHSG, AIFM1, AK1, AK2, AK3, AKAP12, AKR1A1, AKR1B1, ALDH1A1, ALDH1B1, ALDH1L1, ALDH2, ALDH4A1, ALDH5A1, ALDH9A1, ALDOA, ALDOC, AMPD1, ANKRD2, ANXA1, ANXA11, ANXA5, ANXA6, ANXA7, APEH, APOA1, APOA2, APOA4, APOBEC2, APOC3, APOE, APOO, APOOL, ARHGDIA, ARL6IP5, ASPH, ASPN, ATIC, ATP2A1, ATP2A2, ATP5F1A, ATP5F1B, ATP5F1C, ATP5F1D, ATP5ME, ATP5MF, ATP5MG, ATP5MK, ATP5PB, ATP5PD, ATP5PF, ATP5PO, ATP6V1A, ATPAF1, BAG3, BCL2L13, BGN, BIN1, BLVRB, BOLA2, BZW2, C1QBP, C3, CA1, CA2, CA3, CAB39, CACNA2D1, CACNB1, CALR, CALU, CAMK2A, CAMK2B, CAMK2D, CAMK2G, CAND2, CANX, CAP2, CAPN1, CAPN2, CAPN3, CAPNS1, CAPZA2, CAPZB, CASQ1, CASQ2, CAST, CAT, CAV1, CAV3, CAVIN1, CAVIN2, CAVIN4, CCT2, CCT3, CCT4, CCT5, CCT6A, CCT7, CDC37, CDC42, CDH13, CENPF, CFAP251, CFAP57, CFL1, CFL2, CHCHD3, CISD1, CKB, CKM, CKMT2, CLIC5, CLU, CMBL, CMPK1, COA3, COL14A1, COL15A1, COL1A1, COL1A2, COL3A1, COL4A2, COL6A1, COL6A2, COL6A3, COPS2, COPS7A, COQ5, COQ8A, COQ9, CORO6, COX4I1, COX5A, COX5B, COX6B1, COX6C, COX7A1, COX7B, COX7C, COX8A, COXFA4, CPT1B, CRAT, CRYAB, CS, CSE1L, CSRP3, CSTB, CTSD, CUL5, CUTA, CYB5R1, CYB5R3, CYC1, CYCS, DAAM2, DBI, DCN, DCTN1, DCTN2, DCXR, DDB1, DDX1, DECR1, DENR, DES, DGLUCY, DHRS7C, DIABLO, DLAT, DLD, DLST, DMD, DNAJA3, DNM1L, DNPH1, DPYSL3, DTNA, DUSP3, DYNC1H1, DYSF, ECH1, ECHS1, ECI1, ECI2, EEF1B2, EEF1D, EEF1G, EEF2, EHD2, EIF2S1, EIF3F, EIF3K, EIF4G1, EIF4H, EIF5, ENDOD1, ENO1, ENO3, EPHX1, ERLIN2, ESD, ETFA, ETFB, ETFDH, EZR, FABP3, FABP4, FAM13A, FAM162A, FAU, FBP2, FERMT2, FGA, FGB, FGG, FH, FHL1, FHL3, FHOD1, FIS1, FKBP1A, FKBP3, FLNA, FLNC, FTH1, FTL, FUNDC2, FXR1, GAMT, GAPDH, GATD3, GBE1, GC, GCSH, GDI1, GDI2, GGCT, GHITM, GLO1, GLRX, GOT1, GOT2, GPD1, GPD1L, GPD2, GPI, GPT, GRHPR, GSTK1, GSTM2, GSTM3, GSTO1, GSTP1, GSTT2, GYG1, GYPC, GYS1, H1-0, H1-4, H4C1, HADH, HADHA, HADHB, HBA1, HBB, HBD, HDGF, HEBP2, HHATL, HIBADH, HIBCH, HINT2, HK1, HNRNPA2B1, HNRNPK, HOMER1, HPX, HRC, HSD17B8, HSDL2, HSP90AA1, HSP90AB1, HSP90B1, HSPA2, HSPA4, HSPA5, HSPA8, HSPA9, HSPB1, HSPB2, HSPB6, HSPB7, HSPB8, HSPD1, HSPE1, HSPG2, IDH1, IDH2, IDH3A, IDH3B, IDI2, IMMT, IPO5, ITGA9, ITIH4, JPH2, KLHL40, KLHL41, KPNA3, KPNB1, L2HGDH, LACTB, LAMA2, LAMB1, LAMB2, LAMC1, LANCL1, LAP3, LDB3, LDHA, LDHB, LGALS1, LMCD1, LMNA, LMOD3, LONP1, LRPPRC, LRRC20, LRRC47, LTA4H, LUM, MACROD1, MACROH2A1, MAIP1, MAOB, MAP2K3, MAP2K6, MAP3K20, MAP4, MAPK14, MAPRE2, MB, MCTS1, MDH1, MDH2, ME1, MGST3, MPC2, MPI, MSN, MT-ATP6, MT-CO1, MT-CO2, MT-ND2, MTHFD1, MTPN, MUSTN1, MYBPC1, MYBPC2, MYH1, MYH11, MYH14, MYH15, MYH2, MYH3, MYH4, MYH6, MYH7, MYH8, MYH9, MYL1, MYL11, MYL2, MYL3, MYL4, MYL5, MYL6B, MYLK2, MYO18A, MYOM1, MYOM2, MYOM3, MYOT, MYOZ1, MYOZ2, MYOZ3, MYPN, NACA, NAP1L4, NAPA, NAXD, NDRG2, NDUFA10, NDUFA12, NDUFA13, NDUFA2, NDUFA5, NDUFA6, NDUFA7, NDUFA9, NDUFB10, NDUFB11, NDUFB3, NDUFB4, NDUFB5, NDUFB7, NDUFB8, NDUFB9, NDUFS1, NDUFS2, NDUFS3, NDUFS4, NDUFS5, NDUFS6, NDUFS7, NDUFS8, NDUFV1, NDUFV2, NEB, NEDD8, NIPSNAP2, NNT, NPEPPS, NPM1, NRAP, NSFL1C, NT5C1A, NT5C3A, NUCLEOLIN, NUTF2, OBSCN, OGDH, OGN, OLA1, OPA1, ORM1, OXSR1, P4HB, PACSIN3, PADI2, PAFAH1B1, PAFAH1B2, PARK7, PBXIP1, PCMT1, PCYOX1, PDAP1, PDHA1, PDHB, PDHX, PDIA6, PDLIM1, PDLIM3, PDLIM5, PDLIM7, PDXK, PEBP1, PFKM, PFN1, PFN2, PGAM2, PGD, PGK1, PGK2, PGM1, PHB1, PHB2, PHKA1, PHKB, PHKG1, PHPT1, PKM, PLCL1, PLEC, PLIN2, PLIN3, PLIN4, PLN, PMFBP1, PPIA, PPP1CB, PPP1R3A, PPP2R1A, PPP3CA, PRDX1, PRDX2, PRDX3, PRDX5, PRDX6, PRELP, PREP, PRKAR1A, PRKAR2A, PRKCSH, PRKG1, PRXL2A, PSAP, PSMA1, PSMA2, PSMA3, PSMA4, PSMA5, PSMB1, PSMB3, PSMB4, PSMB5, PSMB7, PSMC2, PSMC3, PSMC5, PSMD1, PSMD13, PSMD2, PSMD6, PSMD7, PSME1, PTGES2, PTGR2, PTMA, PTPA, PYGB, PYGM, QDPR, RAB10, RAB7A, RACK1, RAD23A, RAD23B, RAN, RASA3, RCN1, RDX, RNH1, RPL11, RPL12, RPL13, RPL14, RPL15, RPL18, RPL18A, RPL23, RPL23A, RPL24, RPL31, RPL38, RPL4, RPL7, RPLP1, RPLP2, RPN1, RPS10, RPS11, RPS14, RPS15A, RPS18, RPS2, RPS23, RPS25, RPS3, RPS3A, RPS5, RPS8, RPS9, RPSA, RTN2, RTN4, RYR1, S100A1, S100A13, S100A4, SAMM50, SBDS, SCP2, SDHA, SDHB, SDHD, SELENBP1, SERBP1, SERPINA1, SERPINA3, SERPINB6, SERPINC1, SFN, SGCD, SGCG, SH3BGR, SLC25A11, SLC25A12, SLC25A3, SLC4A1, SLMAP, SMTNL1, SMYD1, SNF8, SNTA1, SOD1, SOD2, SPEG, SPR, SPTA1, SPTAN1, SPTB, SPTBN1, SRL, STAC3, STBD1, STIP1, STK33, SUB1, SUCLA2, SUCLG1, SUCLG2, SYNCRIP, SYNJ2BP, SYNM, SYNPO, SYNPO2, SYNPO2L, SYPL2, TAGLN, TAGLN2, TALDO1, TCAP, TEX13A, TF, TGM2, TLN1, TLN2, TMEM43, TMOD1, TMOD4, TNNC1, TNNC2, TNNI1, TNNI2, TNNT1, TNNT3, TOM1, TOR3A, TPI1, TPM1, TPM2, TPM3, TPM4, TRAP1, TRDN, TRIM33, TRIM72, TRIP10, TTN, TTR, TUBA4A, TUBA8, TUBB, TUBB4B, TUBB6, TUFM, TWF2, TXLNB, TXN, TXNL1, TXNRD1, UBA1, UBAC1, UBE2L3, UBXN1, UGP2, UNC45B, UQCR10, UQCRB, UQCRC1, UQCRC2, UQCRQ, USP14, USP5, UTRN, VAPA, VAPB, VBP1, VCL, VCP, VDAC1, VDAC2, VDAC3, VIM, WARS1, WDR1, WDR11, XIRP1, XRCC5, YWHAB, YWHAE, YWHAG, YWHAH, YWHAQ, YWHAZ, ZNF648

Column: 41598_2020_60578_MOESM1_ESM.xlsx-BL_proteins_vs_BL_mRNA-Main_gene_the_greatest_mRNA_expression; 41598_2020_60578_MOESM1_ESM.xlsx-BL_proteins_vs_1h_mRNA-Main_gene_the_greatest_mRNA_expression; 41598_2020_60578_MOESM1_ESM.xlsx-BL_proteins_vs_4h_mRNA-Main_gene_the_greatest_mRNA_expression
Caption: identified 795 muscle proteins before and after 2 months of aerobic exercise training (Dataset **1**)  Dataset 1. Processed transcriptomic and proteomic data
Genes (780): A1BG, A2M, AAMDC, AARSD1, ACAA2, ACADM, ACADS, ACADVL, ACAT1, ACO1, ACO2, ACOT13, ACOT2, ACOT9, ACSL1, ACTA1, ACTB, ACTC1, ACTN1, ACTN2, ACTN3, ACTN4, ACY1, ACYP2, ADPRHL1, ADPRS, ADSL, ADSS1, AFG3L2, AGL, AHCY, AHNAK, AHSG, AIFM1, AK1, AK2, AK3, AKAP12, AKR1A1, AKR1B1, AKR7A2, ALDH1A1, ALDH1B1, ALDH1L1, ALDH2, ALDH4A1, ALDH5A1, ALDH9A1, ALDOA, ALDOC, AMPD1, ANKRD2, ANXA1, ANXA11, ANXA2, ANXA5, ANXA6, ANXA7, APEH, APOA1, APOA2, APOA4, APOBEC2, APOC3, APOE, APOO, APOOL, ARF1, ARHGDIA, ARL6IP5, ASPH, ASPN, ATIC, ATP1A2, ATP2A1, ATP2A2, ATP5F1A, ATP5F1B, ATP5F1C, ATP5F1D, ATP5ME, ATP5MF, ATP5MG, ATP5MK, ATP5PB, ATP5PD, ATP5PF, ATP5PO, ATP6V1A, ATPAF1, BAG3, BCL2L13, BGN, BIN1, BLVRB, BOLA2, BZW2, C1QBP, C3, C4A, CA1, CA2, CA3, CAB39, CACNA1S, CACNA2D1, CACNB1, CALR, CALU, CAMK2A, CAMK2B, CAMK2D, CAMK2G, CAND2, CANX, CAP2, CAPN1, CAPN2, CAPN3, CAPNS1, CAPZA2, CAPZB, CASQ1, CASQ2, CAST, CAT, CAV1, CAV3, CAVIN1, CAVIN2, CAVIN4, CBR1, CCT2, CCT3, CCT4, CCT5, CCT6A, CCT7, CDC37, CDC42, CDH13, CENPF, CFAP251, CFAP57, CFL1, CFL2, CHCHD3, CISD1, CKB, CKM, CKMT2, CLIC5, CLTCL1, CLU, CMBL, CMPK1, COA3, COL14A1, COL15A1, COL1A1, COL1A2, COL3A1, COL4A2, COL6A1, COL6A2, COL6A3, COPS2, COPS7A, COQ5, COQ8A, COQ9, CORO6, COX4I1, COX5A, COX5B, COX6B1, COX6C, COX7A1, COX7B, COX7C, COX8A, COXFA4, CPT1B, CRAT, CRYAB, CS, CSE1L, CSRP3, CSTB, CTSD, CUL5, CUTA, CYB5R1, CYB5R3, CYC1, CYCS, DAAM2, DBI, DCN, DCTN1, DCTN2, DCXR, DDB1, DDX1, DDX19A, DDX3X, DECR1, DENR, DES, DGLUCY, DHRS7C, DIABLO, DLAT, DLD, DLST, DMD, DNAJA3, DNM1L, DNPH1, DPYSL3, DTNA, DUSP3, DYNC1H1, DYNLRB1, DYSF, ECH1, ECHS1, ECI1, ECI2, EEF1A2, EEF1B2, EEF1D, EEF1G, EEF2, EHD2, EIF2S1, EIF3F, EIF3K, EIF4A2, EIF4G1, EIF4H, EIF5, EIF5A, ENDOD1, ENO1, ENO3, EPHX1, ERLIN2, ESD, ETFA, ETFB, ETFDH, EZR, FABP3, FABP4, FAM13A, FAM162A, FAU, FBP2, FERMT2, FGA, FGB, FGG, FH, FHL1, FHL3, FHOD1, FIS1, FKBP1A, FKBP3, FLNA, FLNC, FTH1, FTL, FUNDC2, FXR1, GAMT, GAPDH, GATD3, GBE1, GC, GCSH, GDI1, GDI2, GGCT, GHITM, GLO1, GLRX, GNAS, GOT1, GOT2, GPD1, GPD1L, GPD2, GPI, GPT, GRHPR, GSTK1, GSTM2, GSTM3, GSTO1, GSTP1, GSTT2, GYG1, GYPC, GYS1, H1-0, H1-2, H1-4, H2AZ2, H2BC5, H3-3A, H4C1, HADH, HADHA, HADHB, HBA1, HBB, HBD, HBG2, HDGF, HEBP2, HHATL, HIBADH, HIBCH, HINT2, HK1, HNRNPA2B1, HNRNPDL, HNRNPK, HOMER1, HPR, HPX, HRC, HSD17B8, HSDL2, HSP90AA1, HSP90AB1, HSP90B1, HSPA1A, HSPA2, HSPA4, HSPA5, HSPA8, HSPA9, HSPB1, HSPB2, HSPB6, HSPB7, HSPB8, HSPD1, HSPE1, HSPG2, IDH1, IDH2, IDH3A, IDH3B, IDI2, IGLL5, IMMT, IPO5, ITGA9, ITIH4, JPH2, KIF5B, KLHL40, KLHL41, KPNA3, KPNB1, L2HGDH, LACTB, LAMA2, LAMB1, LAMB2, LAMC1, LANCL1, LAP3, LDB3, LDHA, LDHB, LGALS1, LMCD1, LMNA, LMOD3, LONP1, LRPPRC, LRRC20, LRRC47, LTA4H, LUM, MACROD1, MACROH2A1, MAIP1, MAOB, MAP2K3, MAP2K6, MAP3K20, MAP4, MAPK14, MAPRE2, MB, MCTS1, MDH1, MDH2, ME1, MGST3, MPC2, MPI, MSN, MT-ATP6, MT-CO1, MT-CO2, MT-ND2, MTHFD1, MTPN, MUSTN1, MYBPC1, MYBPC2, MYH1, MYH11, MYH14, MYH15, MYH2, MYH3, MYH4, MYH6, MYH7, MYH8, MYH9, MYL1, MYL11, MYL12A, MYL2, MYL3, MYL4, MYL5, MYL6B, MYLK2, MYO18A, MYOM1, MYOM2, MYOM3, MYOT, MYOZ1, MYOZ2, MYOZ3, MYPN, NACA, NAP1L4, NAPA, NAXD, NDRG2, NDUFA10, NDUFA12, NDUFA13, NDUFA2, NDUFA5, NDUFA6, NDUFA7, NDUFA9, NDUFB10, NDUFB11, NDUFB3, NDUFB4, NDUFB5, NDUFB7, NDUFB8, NDUFB9, NDUFC2, NDUFS1, NDUFS2, NDUFS3, NDUFS4, NDUFS5, NDUFS6, NDUFS7, NDUFS8, NDUFV1, NDUFV2, NEB, NEDD8, NIPSNAP2, NNT, NPEPPS, NPM1, NRAP, NSFL1C, NT5C1A, NT5C3A, NUCLEOLIN, NUTF2, OBSCN, OGDH, OGN, OLA1, OPA1, ORM1, OXSR1, P4HB, PACSIN3, PADI2, PAFAH1B1, PAFAH1B2, PARK7, PBXIP1, PCBP1, PCDH11X, PCMT1, PCYOX1, PDAP1, PDHA1, PDHB, PDHX, PDIA6, PDLIM1, PDLIM3, PDLIM5, PDLIM7, PDXK, PEBP1, PFKM, PFN1, PFN2, PGAM2, PGD, PGK1, PGK2, PGM1, PHB1, PHB2, PHKA1, PHKB, PHKG1, PHPT1, PKM, PLCL1, PLEC, PLIN2, PLIN3, PLIN4, PLN, PMFBP1, PPIA, PPP1CB, PPP1R3A, PPP2R1A, PPP2R2A, PPP3CA, PRDX1, PRDX2, PRDX3, PRDX5, PRDX6, PRELP, PREP, PRKACA, PRKAR1A, PRKAR2A, PRKCSH, PRKG1, PRXL2A, PSAP, PSMA1, PSMA2, PSMA3, PSMA4, PSMA5, PSMA7, PSMB1, PSMB3, PSMB4, PSMB5, PSMB7, PSMC2, PSMC3, PSMC5, PSMD1, PSMD13, PSMD2, PSMD6, PSMD7, PSME1, PTGES2, PTGR2, PTMA, PTPA, PYGB, PYGM, QDPR, RAB10, RAB1B, RAB7A, RACK1, RAD23A, RAD23B, RAN, RAP1A, RASA3, RCN1, RDX, RHOA, RNH1, RPL11, RPL12, RPL13, RPL13A, RPL14, RPL15, RPL18, RPL18A, RPL23, RPL23A, RPL24, RPL31, RPL38, RPL4, RPL7, RPLP0, RPLP1, RPLP2, RPN1, RPS10, RPS11, RPS14, RPS15A, RPS18, RPS2, RPS23, RPS25, RPS3, RPS3A, RPS5, RPS8, RPS9, RPSA, RTN2, RTN4, RYR1, S100A1, S100A13, S100A4, SAMM50, SAR1B, SBDS, SCP2, SDHA, SDHB, SDHD, SELENBP1, SERBP1, SERPINA1, SERPINA3, SERPINB6, SERPINC1, SFN, SGCD, SGCG, SH3BGR, SLC25A11, SLC25A12, SLC25A3, SLC25A4, SLC4A1, SLMAP, SMTNL1, SMYD1, SNF8, SNTA1, SOD1, SOD2, SPEG, SPR, SPTA1, SPTAN1, SPTB, SPTBN1, SRL, ST13, STAC3, STBD1, STIP1, STK33, SUB1, SUCLA2, SUCLG1, SUCLG2, SYNCRIP, SYNJ2BP, SYNM, SYNPO, SYNPO2, SYNPO2L, SYPL2, TAGLN, TAGLN2, TALDO1, TCAP, TEX13A, TF, TGM2, TLN1, TLN2, TMEM43, TMOD1, TMOD4, TNNC1, TNNI1, TNNI2, TNNT1, TNNT3, TOM1, TOR3A, TPI1, TPM1, TPM2, TPM3, TPM4, TPT1, TRAP1, TRDN, TRIM33, TRIM54, TRIM72, TRIP10, TTN, TTR, TUBA1A, TUBA4A, TUBA8, TUBB, TUBB2A, TUBB4B, TUBB6, TUFM, TWF2, TXLNB, TXN, TXNL1, TXNRD1, UBA1, UBAC1, UBB, UBE2D2, UBE2N, UBE2V2, UBXN1, UGP2, UNC45B, UQCR10, UQCRB, UQCRC1, UQCRC2, UQCRFS1, UQCRH, UQCRQ, USP14, USP5, UTRN, VAPA, VAPB, VBP1, VCL, VCP, VDAC1, VDAC2, VDAC3, VIM, WARS1, WDR1, WDR11, XIRP1, XRCC5, YBX1, YWHAB, YWHAE, YWHAG, YWHAH, YWHAQ, YWHAZ, ZNF648

Column: 41598_2020_60578_MOESM2_ESM.xlsx-Protein-mRNA_group-Main_Gene_names
Caption: Dataset 2. Pattern of the baseline changes in protein and mRNA level and the protein half-life
Genes (782): A1BG, A2M, AAMDC, AARSD1, ACAA2, ACADM, ACADS, ACADVL, ACAT1, ACO1, ACO2, ACOT13, ACOT2, ACOT9, ACSL1, ACTA1, ACTB, ACTC1, ACTN1, ACTN2, ACTN3, ACTN4, ACY1, ACYP2, ADPRHL1, ADPRS, ADSL, ADSS1, AFG3L2, AGL, AHCY, AHNAK, AHSG, AIFM1, AK1, AK2, AK3, AKAP12, AKR1A1, AKR1B1, AKR7A2, ALDH1A1, ALDH1B1, ALDH1L1, ALDH2, ALDH4A1, ALDH5A1, ALDH9A1, ALDOA, ALDOC, AMPD1, ANKRD2, ANXA1, ANXA11, ANXA2, ANXA5, ANXA6, ANXA7, APEH, APOA1, APOA2, APOA4, APOBEC2, APOC3, APOE, APOO, APOOL, ARF1, ARHGDIA, ARL6IP5, ASPH, ASPN, ATIC, ATP1A2, ATP2A1, ATP2A2, ATP5F1A, ATP5F1B, ATP5F1C, ATP5F1D, ATP5ME, ATP5MF, ATP5MG, ATP5MK, ATP5PB, ATP5PD, ATP5PF, ATP5PO, ATP6V1A, ATPAF1, BAG3, BCL2L13, BGN, BIN1, BLVRB, BOLA2, BZW2, C1QBP, C3, C4A, CA1, CA2, CA3, CAB39, CACNA1S, CACNA2D1, CACNB1, CALR, CALU, CAMK2A, CAMK2B, CAMK2D, CAMK2G, CAND2, CANX, CAP2, CAPN1, CAPN2, CAPN3, CAPNS1, CAPZA2, CAPZB, CASQ1, CASQ2, CAST, CAT, CAV1, CAV3, CAVIN1, CAVIN2, CAVIN4, CBR1, CCT2, CCT3, CCT4, CCT5, CCT6A, CCT7, CDC37, CDC42, CDH13, CENPF, CFAP251, CFAP57, CFL1, CFL2, CHCHD3, CISD1, CKB, CKM, CKMT2, CLIC5, CLTCL1, CLU, CMBL, CMPK1, COA3, COL14A1, COL15A1, COL1A1, COL1A2, COL3A1, COL4A2, COL6A1, COL6A2, COL6A3, COPS2, COPS7A, COQ5, COQ8A, COQ9, CORO6, COX4I1, COX5A, COX5B, COX6B1, COX6C, COX7A1, COX7B, COX7C, COX8A, COXFA4, CPT1B, CRAT, CRYAB, CS, CSE1L, CSRP3, CSTB, CTSD, CUL5, CUTA, CYB5R1, CYB5R3, CYC1, CYCS, DAAM2, DBI, DCN, DCTN1, DCTN2, DCXR, DDB1, DDX1, DDX19A, DDX3X, DECR1, DENR, DES, DGLUCY, DHRS7C, DIABLO, DLAT, DLD, DLST, DMD, DNAJA3, DNM1L, DNPH1, DPYSL3, DTNA, DUSP3, DYNC1H1, DYNLRB1, DYSF, ECH1, ECHS1, ECI1, ECI2, EEF1A2, EEF1B2, EEF1D, EEF1G, EEF2, EHD2, EIF2S1, EIF3F, EIF3K, EIF4A2, EIF4G1, EIF4H, EIF5, EIF5A, ENDOD1, ENO1, ENO3, EPHX1, ERLIN2, ESD, ETFA, ETFB, ETFDH, EZR, FABP3, FABP4, FAM13A, FAM162A, FAU, FBP2, FERMT2, FGA, FGB, FGG, FH, FHL1, FHL3, FHOD1, FIS1, FKBP1A, FKBP3, FLNA, FLNC, FTH1, FTL, FUNDC2, FXR1, GAMT, GAPDH, GATD3, GBE1, GC, GCSH, GDI1, GDI2, GGCT, GHITM, GLO1, GLRX, GNAS, GOT1, GOT2, GPD1, GPD1L, GPD2, GPI, GPT, GRHPR, GSTK1, GSTM2, GSTM3, GSTO1, GSTP1, GSTT2, GYG1, GYPC, GYS1, H1-0, H1-2, H1-4, H2AZ2, H2BC5, H3-3A, H4C1, HADH, HADHA, HADHB, HBA1, HBB, HBD, HBG2, HDGF, HEBP2, HHATL, HIBADH, HIBCH, HINT2, HK1, HNRNPA2B1, HNRNPDL, HNRNPK, HOMER1, HPR, HPX, HRC, HSD17B8, HSDL2, HSP90AA1, HSP90AB1, HSP90B1, HSPA1A, HSPA2, HSPA4, HSPA5, HSPA8, HSPA9, HSPB1, HSPB2, HSPB6, HSPB7, HSPB8, HSPD1, HSPE1, HSPG2, IDH1, IDH2, IDH3A, IDH3B, IDI2, IGLL5, IMMT, IPO5, ITGA9, ITIH4, JPH2, KIF5B, KLHL40, KLHL41, KPNA3, KPNB1, L2HGDH, LACTB, LAMA2, LAMB1, LAMB2, LAMC1, LANCL1, LAP3, LDB3, LDHA, LDHB, LGALS1, LMCD1, LMNA, LMOD3, LONP1, LRPPRC, LRRC20, LRRC47, LTA4H, LUM, MACROD1, MACROH2A1, MAIP1, MAOB, MAP2K3, MAP2K6, MAP3K20, MAP4, MAPK14, MAPRE2, MB, MCTS1, MDH1, MDH2, ME1, MGST3, MPC2, MPI, MSN, MT-ATP6, MT-CO1, MT-CO2, MT-ND2, MTHFD1, MTPN, MUSTN1, MYBPC1, MYBPC2, MYH1, MYH11, MYH14, MYH15, MYH2, MYH3, MYH4, MYH6, MYH7, MYH8, MYH9, MYL1, MYL11, MYL12A, MYL2, MYL3, MYL4, MYL5, MYL6B, MYLK2, MYO18A, MYOM1, MYOM2, MYOM3, MYOT, MYOZ1, MYOZ2, MYOZ3, MYPN, NACA, NAP1L4, NAPA, NAXD, NDRG2, NDUFA10, NDUFA12, NDUFA13, NDUFA2, NDUFA5, NDUFA6, NDUFA7, NDUFA9, NDUFB10, NDUFB11, NDUFB3, NDUFB4, NDUFB5, NDUFB7, NDUFB8, NDUFB9, NDUFC2, NDUFS1, NDUFS2, NDUFS3, NDUFS4, NDUFS5, NDUFS6, NDUFS7, NDUFS8, NDUFV1, NDUFV2, NEB, NEDD8, NIPSNAP2, NNT, NPEPPS, NPM1, NRAP, NSFL1C, NT5C1A, NT5C3A, NUCLEOLIN, NUTF2, OBSCN, OGDH, OGN, OLA1, OPA1, ORM1, OXSR1, P4HB, PACSIN3, PADI2, PAFAH1B1, PAFAH1B2, PARK7, PBXIP1, PCBP1, PCDH11X, PCMT1, PCYOX1, PDAP1, PDHA1, PDHB, PDHX, PDIA6, PDLIM1, PDLIM3, PDLIM5, PDLIM7, PDXK, PEBP1, PFKM, PFN1, PFN2, PGAM2, PGD, PGK1, PGK2, PGM1, PHB1, PHB2, PHKA1, PHKB, PHKG1, PHPT1, PKM, PLCL1, PLEC, PLIN2, PLIN3, PLIN4, PLN, PMFBP1, PPIA, PPP1CB, PPP1R3A, PPP2R1A, PPP2R2A, PPP3CA, PRDX1, PRDX2, PRDX3, PRDX5, PRDX6, PRELP, PREP, PRKACA, PRKAR1A, PRKAR2A, PRKCSH, PRKG1, PRXL2A, PSAP, PSMA1, PSMA2, PSMA3, PSMA4, PSMA5, PSMA7, PSMB1, PSMB3, PSMB4, PSMB5, PSMB7, PSMC2, PSMC3, PSMC5, PSMD1, PSMD13, PSMD2, PSMD6, PSMD7, PSME1, PTGES2, PTGR2, PTMA, PTPA, PYGB, PYGM, QDPR, RAB10, RAB1B, RAB7A, RACK1, RAD23A, RAD23B, RAN, RAP1A, RASA3, RCN1, RDX, RHOA, RNH1, RPL11, RPL12, RPL13, RPL13A, RPL14, RPL15, RPL18, RPL18A, RPL23, RPL23A, RPL24, RPL31, RPL38, RPL4, RPL7, RPLP0, RPLP1, RPLP2, RPN1, RPS10, RPS11, RPS14, RPS15A, RPS18, RPS2, RPS23, RPS25, RPS3, RPS3A, RPS5, RPS8, RPS9, RPSA, RTN2, RTN4, RYR1, S100A1, S100A13, S100A4, SAMM50, SAR1B, SBDS, SCP2, SDHA, SDHB, SDHD, SELENBP1, SERBP1, SERPINA1, SERPINA3, SERPINB6, SERPINC1, SFN, SGCD, SGCG, SH3BGR, SLC25A11, SLC25A12, SLC25A3, SLC25A4, SLC4A1, SLMAP, SMTNL1, SMYD1, SNF8, SNTA1, SOD1, SOD2, SPEG, SPR, SPTA1, SPTAN1, SPTB, SPTBN1, SRL, ST13, STAC3, STBD1, STIP1, STK33, SUB1, SUCLA2, SUCLG1, SUCLG2, SYNCRIP, SYNJ2BP, SYNM, SYNPO, SYNPO2, SYNPO2L, SYPL2, TAGLN, TAGLN2, TALDO1, TCAP, TEX13A, TF, TGM2, TLN1, TLN2, TMEM43, TMOD1, TMOD4, TNNC1, TNNC2, TNNI1, TNNI2, TNNT1, TNNT3, TOM1, TOR3A, TPI1, TPM1, TPM2, TPM3, TPM4, TPT1, TRAP1, TRDN, TRIM33, TRIM54, TRIM72, TRIP10, TTN, TTR, TUBA1A, TUBA4A, TUBA8, TUBB, TUBB2A, TUBB4B, TUBB6, TUFM, TWF2, TXLNB, TXN, TXNL1, TXNRD1, UBA1, UBAC1, UBB, UBE2D2, UBE2L3, UBE2N, UBE2V2, UBXN1, UGP2, UNC45B, UQCR10, UQCRB, UQCRC1, UQCRC2, UQCRFS1, UQCRH, UQCRQ, USP14, USP5, UTRN, VAPA, VAPB, VBP1, VCL, VCP, VDAC1, VDAC2, VDAC3, VIM, WARS1, WDR1, WDR11, XIRP1, XRCC5, YBX1, YWHAB, YWHAE, YWHAG, YWHAH, YWHAQ, YWHAZ, ZNF648
